Paper: PMC11348684
Source: Rummagene, which extracts columns of genes from supplementary tables. Genes are given as human symbols even where the study used another organism, and not in the table's order.

Column: 12906_2024_Article_4611.nxml-Table_1-Gene_symbol; 12906_2024_4611_MOESM5_ESM.xlsx-Sheet1-Supplementary_3_13_hub_genes_greater_than_the_average_of_the_topological_parameters_BC_CC_and_DC
Genes (13): AR, MAPK8, PTPRC, HSP90AA1, TNF, ALB, PPARG, AKT1, F2, NOS3, SRC, EGFR, PPARA

Column: 12906_2024_Article_4611.nxml-Table_3-Targets
Genes (6): SRC, NOS3, AKT1, PPARA, EGFR, TNF

Column: 12906_2024_4611_MOESM3_ESM.xlsx-Total-Supplementary_1_The_summary_of_targets_of_IPA
Genes (228): DUSP6, RARA, PNP, TTR, HDAC2, ACTN2, MAPK10, SLC6A4, FGFR1, HMGCR, ACE, SERPINF2, FABP3, MMP12, ADH1B, AKT1, EGFR, FFAR1, SOD2, SETD7, OXER1, CTSG, S100A8, ADIPOQ, RXRB, CA1, CYP2C9, MC4R, NR1D1, RXRA, HTR1B, CES1, HDAC3, PLA2G1B, FABP5, FOLH1, RXRG, CBS, EIF2AK1, PARP2, PIM1, HTR2A, PTPRC, EGLN3, ABCA1, F10, KIF11, AMD1, CDK2, ABHD5, HPN, SLC6A3, TACR3, IDO1, WARS2, MAPK8, HTR6, BCAT2, FOXA1, ARG1, PTPN22, AKR1C2, BRS3, CA2, PRKACA, ECE1, TYMP, GATM, TAAR1, TYMS, CSNK2A1, HDAC8, RIDA, TCF3, LCN2, DAPK1, MC5R, PPARG, ACHE, STX3, FABP4, MAOB, BCHE, ABCG1, HCAR2, ADRB2, AKR1B1, CA6, S100A9, GSK3B, PRKCE, TGFBR1, EDNRA, ITK, KYAT1, CCNA2, HSPA8, CTSK, PDE4B, MAPK14, CAPN2, HSD11B1, IL1B, F2, ITGAV, GSTP1, AR, PLA2G2E, AGT, OSBPL8, NOTCH1, DRD5, PNPLA2, HSD17B1, ALOX5AP, LPA, CPN1, MC3R, IL13, HTR1F, CES2, XIAP, AGTR1, IMPA1, HTR1E, HSPA1A, PTPN2, PDPK1, GHSR, MMP8, CSNK1G2, WDR77, HTR2C, ALOX15, S1PR1, DRD1, DHFR, CFD, IGF1R, ANXA5, EPHB4, MME, RFK, PTPN1, DCK, CDA, CPA1, NR1H2, AKR1C3, MMP7, AURKA, CFB, CDC25B, HTR2B, CRAT, SLC6A2, YARS1, MTAP, PARP1, KDR, ADRB1, PTGS1, PPARA, NOS3, PGR, DDO, DPP4, TBXAS1, NR1H3, TNF, COL1A1, THRA, ADRA2A, PPIA, PRDX5, CHEK1, KDM4C, ACE2, HTR7, C1QTNF1, MAOA, ZNF536, PGF, PNMT, APOA2, REN, ITGB3, F7, ADH1C, NMUR2, PAH, PLA2G2A, ANG, MIF, DNAJA3, AGTR2, HTR1D, PAWR, TACR1, MPO, PPP5C, NOTUM, CBR1, BAG1, AGTRAP, GALR3, EPHX2, CMA1, MTHFD1, RXFP4, PRKCB, CPA3, CASP7, HDAC6, PLAU, HTR1A, SORD, HSP90AA1, HTR5A, ADH5, ALB, MAS1, SRC, CA4, HDAC1, BMP6, VDR, TDO2

Column: 12906_2024_4611_MOESM3_ESM.xlsx-SwissTargetPrediction-Gene_symbol
Genes (97): ALPL, KIF11, EGLN3, KDM4C, APEX1, CA4, HTR1E, KDM2A, CAPN2, KDM4A, KDM5C, CDK9, PAM, IDE, FDPS, HSPA1A, SLC16A1, SLC6A4, HTR2B, CA13, PYGL, CNR1, CA3, EGLN1, MKNK1, ACE, SLC16A3, HTR6, MME, TDO2, PPP1CC, NOTUM, HSP90AA1, KDM3A, GRM4, HTR1A, CA5B, ADRB1, PYGM, SRC, SLC6A3, ACE2, DDO, KCNH2, CNR2, ALOX5, AKR1A1, HTR7, HTR1B, HTR2A, IDO1, MAOB, SLC6A2, AKR1C2, CA7, PTGDR2, KDM4D, PDE9A, HAO2, KDM4E, CPA3, PLK1, SLCO1B1, PLEC, CES2, PARP1, ABCC1, CXCL8, PARP10, PHF8, CPA1, TBXAS1, CES1, DYRK2, MKNK2, CA14, HCAR3, HTR2C, SORT1, CLK1, CA5A, KDM6B, HCAR2, PDE5A, MPO, TYMS, ADRA2A, PARP15, HTR1D, GRK6, TACR1, ADRA1A, GPR35, KMO, CPN1, PARP2, PTPRC

Column: 12906_2024_4611_MOESM3_ESM.xlsx-TargetNet-Gene_symbol
Genes (47): MC4R, MC3R, PTPRC, HDAC1, GALR3, MIF, PRKCE, CDC25B, HTR1E, ECE1, ACHE, GHSR, PTPN22, EDNRA, HDAC6, HDAC3, HTR1A, THRA, TAAR1, HDAC8, BRS3, MC5R, HTR1D, PTGS1, CES2, HTR1F, HDAC2, FFAR1, FOLH1, CTSG, CES1, CA6, CA4, S1PR1, HTR5A, ALOX15, TACR3, PRKACA, DRD1, MME, DRD5, MMP8, ACE, PRKCB, PLA2G1B, PLA2G2A, MAOA

Column: 12906_2024_4611_MOESM3_ESM.xlsx-BATMAN-TCM-Gene_symbol
Genes (58): PPARA, NR1H3, PNPLA2, AGTR1, S100A9, ACE, NMUR2, RXRA, PTPN2, FOXA1, APOA2, BMP6, ABHD5, PPARG, RXRB, EGFR, ALOX5AP, ZNF536, RFK, WARS2, PLA2G2E, NR1H2, COL1A1, SERPINF2, TCF3, RXFP4, C1QTNF1, PLA2G1B, ANG, AGTRAP, ABCA1, MAS1, S100A8, DNAJA3, VDR, ADIPOQ, IL13, ITGB3, RARA, OSBPL8, IL1B, RXRG, TNF, ITGAV, STX3, AGTR2, FABP3, NR1D1, PAWR, AGT, ABCG1, NOTCH1, ACTN2, OXER1, WDR77, ADRB2, EIF2AK1, REN

Column: 12906_2024_4611_MOESM3_ESM.xlsx-PharmMapper-Gene_symbol
Genes (107): TGFBR1, KYAT1, CCNA2, LCN2, HSD11B1, GSTP1, HSD17B1, DPP4, F7, LPA, PGF, ALB, ADH1C, HMGCR, PDPK1, PNP, AKR1C3, HSP90AA1, CES1, DCK, MAPK8, AR, IGF1R, FABP3, AKT1, MIF, CDA, CBR1, KDR, CRAT, AKR1C2, NR1H2, PPIA, PGR, BCAT2, CYP2C9, BAG1, CTSK, HSPA8, FGFR1, AMD1, EPHB4, ARG1, MAPK14, CSNK2A1, CASP7, RIDA, SETD7, PRKACA, PPP5C, IMPA1, HPN, REN, CBS, CSNK1G2, GSK3B, PDE4B, YARS1, DAPK1, MTHFD1, ADH5, DHFR, SORD, SOD2, EGFR, CA1, PLA2G2A, GATM, EPHX2, NOS3, PRDX5, ITK, CMA1, XIAP, CFD, FABP5, ACE, PIM1, ADH1B, SRC, AKR1B1, TYMS, PLAU, MMP7, MAPK10, KIF11, DUSP6, FABP4, TTR, PNMT, MAOB, MMP12, CHEK1, AURKA, ANXA5, PAH, BCHE, CFB, F2, CA2, PPARG, F10, CDK2, PTPN1, MMP8, TYMP, MTAP

Column: 12906_2024_4611_MOESM4_ESM.xlsx-Total-Supplementary_2_The_summary_of_targets_of_DOR
Genes (713): MCM9, POSTN, TLR4, CTSD, THBS1, KNG1, BNC2, LOX, GNRH1, DNMT1, ZNF423, IL2RA, SV2A, OPRD1, HSF2BP, BECN1, HMGA2, KRT17, BCL2L1, IDH3A, SERPINA6, HGF, LEP, MYC, ARG1, KEAP1, SLC2A1, MUC5B, PLAUR, CSF3, BRCA1, TRIP13, NRIP1, TRIM28, ERCC2, PSMC3IP, FASN, MYOG, SMAD4, ACE, IL13, SPIDR, MSH5, CXCR2, KRT8, MTOR, MCL1, DCN, ZAP70, HHAT, DMPK, CDKN2B, SLC6A3, AXIN1, IFNB1, TYMS, APOE, TGFBR1, SOD1, MUC16, ADORA2A, WRAP53, CXCL12, CASP8, DNMT3A, NSF, ERCC6, FOXM1, TERT, B2M, WNT1, NKX2-1, CCL7, F3, NES, BOK, EWSR1, DPYD, CDKN1A, GPC3, GRP, NPY, RET, FASLG, RARS1, PRDM5, TPM3, AMH, NR0B1, LRRK2, POLG2, CTNNBL1, POF1B, FBXW7, SLCO2A1, JAG1, GK, CRH, TNFRSF1B, POTEA, LPAR1, PRL, CEACAM5, LIG4, VEGFC, RRAS2, ANGPT1, CAV1, TSHR, CXXC5, MSH6, CDH1, IDH1, ERBB2, KRT18, TRH, KCNQ5, SPTBN1, CYP19A1, GRIA1, KISS1, PIK3R1, C14orf39, RYR1, PNPLA6, NR3C1, AKR1D1, TG, PDGFRB, CASP3, SLC6A4, TFRC, TP63, MDM4, CYP1A2, MECP2, PIGA, EGF, SLC17A7, CFTR, CTNNB1, MYH7, FOXL2, BMP15, PTCH2, TYMP, SPRED1, ERCC1, E2F4, SLPI, LHCGR, HBA1, SCAP, GALT, ST14, NOBOX, ACTB, OVCA2, CTLA4, HSD11B2, CEACAM3, NFE2L2, CCR6, TUBB, SNAI1, TGFB3, RAG1, GCG, DMC1, DES, HLA-DRB1, MT-CYB, OPRM1, PAX6, CYP3A4, TLR9, ITGA2B, ZSWIM7, SIGMAR1, TGFB1, MFN2, VIM, SYP, PARP1, FOXO3, MAPK10, ABCA3, DAB2, HRK, LMNA, RAD51, WNT7A, GRIN2B, REST, EP300, KISS1R, FLT1, EPCAM, INHA, TUBB3, FN1, SYN1, RBP1, TGIF1, RASGRP1, PECAM1, EGR1, TOPAZ1, NME1, CDKN2A, PPARG, IL6R, XRCC2, NDUFAF3, THBD, CCL11, CXCL9, AMHR2, HSD3B2, TKT, OPCML, PRKCA, LIF, MGARP, PRKAR1A, HLA-A, CD59, TWNK, MAPK8, ABL1, F9, OXT, MC4R, FSHB, HSD3B1, MUC5AC, BMPR1B, TNF, CHI3L1, TWIST1, FHIT, AKR1C4, STAG3, SMARCE1, HMGCR, HFM1, MPO, SMAD2, SV2C, MITF, MSH2, WRN, CTCF, SPARC, ADM, PIK3CA, MAPT, CD8A, MB, PPARGC1A, BLM, GSTP1, AGTR1, HSP90AA1, IGFBP5, FANCM, FRMD3, CCL2, GATA1, CFI, SOHLH1, GPC4, PODXL, TSC1, KRAS, BMI1, PLCE1, IL18, TERF1, FOXC1, NR1I2, HSPG2, HIF1A, GATA4, CALB2, GPR68, SST, IL1A, LHB, IGFBP3, CCR7, EXT2, GH1, TGM2, MMP1, MMP2, BMP2, SLX4, PON1, MMP13, APOA1, SNCA, SQSTM1, GGT1, KITLG, CD36, CDKN1B, SULF1, AIFM1, IGFBP1, ATM, WNT4, GFAP, RETN, LIN28B, BICC1, KLLN, CASP10, SERPINE1, CRP, RECK, CHKA, STK11, SOD2, MAPK1, PLAT, RAD51C, AHR, HLA-DQB1, KIT, IP6K1, FLNA, JAK2, TP53INP2, TGFA, GLI1, PHB1, STAT3, SERPINA1, ACTC1, ARTN, PTGS2, MLH1, CDH5, CXCL8, JARID2, ADAMTSL2, PLEC, COX5A, LGALS3, EIF4ENIF1, CXCL1, INSR, MMP9, PDGFRA, DARS2, PAX7, ENG, HTR2A, HSD17B1, CGB3, HP, PRKN, SMAD3, ALB, PTH1R, CYB5A, FSHR, ENO2, FBLN1, FAS, FGFR3, SHBG, TP53, KARS1, ADA, ABCB1, IFNA1, NCAM1, PLIN1, MTHFR, CTSB, TCF7L2, CCN2, NF1, CAT, MAPK14, BRCA2, ENOX2, MEN1, NRAS, IL5, VIP, HMMR, HSPA4, GHR, IFT43, PRLR, F2R, IL17A, MMP7, CD86, HMOX1, ICAM1, PLCG1, CLDN7, IL10, FOXO1, DYNLL1, BNC1, SDHD, KRT14, ANXA5, DIS3L2, EXT1, JUN, CCL4, PAX8, POTEE, TNNT2, STAT1, PCNA, RHOXF1, AGRP, HSPA1A, GDI1, HNF1B, PPARA, CCL18, POLG, SMAD7, CGA, HMGB1, GAPDH, CUL1, XK, TEK, CARS2, COL1A1, PRORP, GAST, ATP1A3, RSPO1, DPP4, GGPS1, HNF1A, ESRRB, PI3, LEPR, LPP, CYP2A6, GNRHR, RECQL4, NUP107, SMARCB1, ST3GAL4, NBN, SUFU, GNAS, INS, HLA-B, MRPS22, TREX1, LGR6, PNLDC1, IL1RN, SRC, AKT1, ACTA1, MYD88, SOX9, SPP1, CHGA, KRT20, EDNRA, CCK, PTTG1, BIRC5, GRK2, TOP1, TTR, MAP2K1, FAM32A, MYOD1, PDGFA, FIGLA, NPPB, HLA-G, TFAM, FOLR1, NOS3, PGF, CD274, CD44, RPS6KB1, PLA2G7, PTPN1, ADIPOQ, IL4, EIF2AK1, RLN2, BMP4, CD34, POTEB, CDKN1C, SOCS2, IL6, KRT5, KRT1, NPPA, POTEG, CHEK2, XIAP, DIAPH2, SPIN1, KLK3, TNFSF10, DNM1L, TLR2, POTED, SIRT6, GAS6, IL3, NR5A1, CCL5, SERPINC1, CDH2, SLC35H1, UBC, S100A4, FOXP3, E2F1, IGF2R, ADRB2, C3, FLT4, PRKAB1, NOTCH1, PRKCD, ETS1, PNPLA2, LDHA, MYCN, SRD5A1, PTCH1, EZR, KL, AARS2, TXN, S100A1, H2AC18, FES, SELL, EGFLAM, NFKBIA, BMP6, PRSS8, FMR1, KRT7, MDM2, IRS1, SRY, RARA, RBP4, FANCG, BCL2, SF1, FGF1, FSTL3, IGF2, CD40, NPR3, PDGFB, BAX, SERPINA3, ABO, F2, APP, DNAH8, ESR2, APOB, PTH, SDHB, FGF9, FDPS, AKR1C3, YAP1, IFNG, CASP9, GAD2, IP6K2, CSF2, BRAF, IGF1R, PAX2, MT-ATP6, WT1, GHRH, SOCS3, IFI27, SEMA3B, TIMP1, CYP2C19, SHOX, GHRL, FGFR2, RAD51D, DPP9, MAPK3, PTEN, SIRT3, CXCL10, SYCE1, EGFR, PRKACA, SIRT1, POMC, CDK4, CXCR4, POT1, VEGFA, TH, IL1R1, SERPINF1, EDN1, FGF2, CCND1, ANGPT2, CYP21A2, CYCS, S100B, TGFB2, RBM12, TP73, AR, IGF1, PTK2B, TTN, ESR1, CD4, PGR, NOTCH3, MCM8, FSCN1, SELP, IDO1, ALDH1A1, NTRK2, MUC1, TJP1, RUNX2, HRAS, TNFSF11, BCL6, PDPK1, SERPINB5, GDF9, CALCA, DSP, REN, BAP1, LAMA2, IL2, POTEH, ALOX5, PLAU, BMPR1A, PYY, APC, SERPINA7, HLA-C, PTPN11, PALB2, MKI67, KRT19, NTRK1, AMBP, NFKB1, EPO, JUP, TF, INHBB, NOS2, IL1B, EPHX1, BDNF, BRD2, DPH1, CGB5, MME, DICER1, CD55, XDH, COL2A1, JAK1, FGF7, CYP17A1, LGR5, PTGS1, KRT10, MBP, GREM1, CCR2, BGLAP, CSF1, GSK3B, EIF2AK3, PTPRC, AFP, KCNH1, AGER, CYP11A1, CUZD1

Column: 12906_2024_4611_MOESM4_ESM.xlsx-GeneCards-Gene_Symbol
Genes (577): OXT, MMP2, APOB, S100A4, TTN, ABL1, SERPINB5, ACTA1, PODXL, MPO, PGR, CD86, NTRK2, TYMS, HSP90AA1, TP63, FBLN1, GALT, PLAUR, TFRC, KEAP1, S100A1, BDNF, ADORA2A, SIRT3, SHBG, CEACAM5, MRPS22, HRAS, PARP1, PTEN, TNFRSF1B, PAX7, MAPK3, LIG4, CDH2, TGFB3, NSF, CGB5, NR5A1, LPAR1, PRKCA, HMGB1, SDHB, CAV1, EDNRA, OPRM1, TEK, IL1RN, HLA-G, GDF9, ERBB2, SOX9, SPARC, TLR4, ESR2, SERPINA3, SLC6A4, CCL5, CXCL1, RETN, TSC1, SIGMAR1, COL1A1, MCL1, ADIPOQ, PPARA, FASLG, TNFSF10, CCL2, BRAF, BAX, MAP2K1, IL3, MTOR, HMGCR, CD55, LMNA, HSPG2, LGR6, KCNH1, TGFBR1, SNAI1, PRKN, MAPT, EDN1, SMAD7, HMMR, LAMA2, MECP2, WRAP53, DCN, NDUFAF3, PTCH2, SMARCB1, MTHFR, RECQL4, MDM4, BCL2L1, CASP8, NOTCH1, ALDH1A1, HLA-DRB1, MMP9, CALCA, POLG, KRT8, TGIF1, CCL11, TXN, SOD1, BGLAP, CHGA, ENO2, AGTR1, TH, IDO1, NOTCH3, KARS1, KITLG, KL, FLT1, AMHR2, MME, IGF1, ATP1A3, CSF3, ADRB2, BRCA1, BMP15, VIP, LRRK2, SST, CALB2, TJP1, CD8A, ACTC1, TYMP, IL6, CXCL9, WRN, TF, CD36, RPS6KB1, FSHB, STK11, LEP, MDM2, JAG1, BMP2, GCG, IL18, NFE2L2, PLCE1, RET, NOS2, DPYD, PRKAB1, GPC3, CD40, FOXO3, BMPR1B, DNM1L, PIK3R1, HLA-DQB1, ZAP70, CXCL8, IL2RA, LGALS3, CFI, GHRH, MAPK10, F3, MSH6, TSHR, EWSR1, SDHD, NRIP1, DNMT3A, IFNG, BLM, RASGRP1, DMPK, CD59, PAX8, CTLA4, MBP, HSPA1A, CDK4, SHOX, PRL, HMGA2, VIM, NTRK1, KRAS, GH1, F2, PNPLA6, GNRHR, EPO, TLR9, HP, PRKAR1A, SIRT1, PLEC, ABCA3, VEGFA, GFAP, HRK, LDHA, JUN, FMR1, SLC2A1, MITF, KRT10, DARS2, PHB1, RAD51, TGFB2, INHBB, PLAU, AHR, B2M, FHIT, PRSS8, PPARG, KRT14, EP300, EZR, CUL1, IL10, IDH1, WNT1, XK, GSTP1, SRC, MAPK8, SOCS3, ANXA5, MYOG, TERF1, CYCS, PDGFA, CCK, PLAT, DMC1, GAS6, KRT1, GNRH1, SRY, NME1, UBC, CXCR4, CCL7, KLK3, PIK3CA, SPTBN1, CCL4, CTSD, IGFBP3, SPIN1, MYC, CYP19A1, KIT, PCNA, TGM2, TKT, STAT1, NR3C1, GAST, PDGFRB, PLA2G7, TERT, S100B, CASP3, TP73, XDH, IRS1, MYCN, NPPA, MT-CYB, CD44, CARS2, CAT, IL6R, RBP4, SMAD3, PDGFB, BIRC5, MKI67, CCR2, POSTN, CRP, NR0B1, AKT1, FSCN1, PON1, CCL18, FGFR2, MAPK14, CCR7, NFKB1, CCN2, CFTR, PTCH1, MUC1, GGT1, FASN, PPARGC1A, CDKN1C, MEN1, RBP1, FGF7, COL2A1, MCM8, ABCB1, SERPINA6, SERPINC1, GPC4, MUC5AC, TNFSF11, REN, EXT2, PTPN11, TRIM28, SPRED1, THBS1, TWNK, CASP10, EXT1, NF1, PTH1R, MSH2, INSR, SERPINE1, SELP, LIN28B, AGER, SERPINA1, FBXW7, CASP9, POMC, MMP7, CHKA, ALB, IL1A, HMOX1, CGA, AFP, PDGFRA, APC, FLNA, CDH1, ADM, MMP13, RARA, TCF7L2, PRKCD, ACTB, CDKN2A, TFAM, NPY, JAK1, CGB3, GAD2, LHB, HTR2A, INHA, PTGS2, FGF1, PGF, SNCA, KISS1R, LIF, TGFB1, FN1, ADA, DIS3L2, MAPK1, ITGA2B, GHRL, PRLR, ICAM1, TTR, AMH, KRT17, VEGFC, DICER1, SQSTM1, CHEK2, AMBP, GRIN2B, BAP1, JARID2, FLT4, XIAP, GHR, IGF2, E2F1, RAG1, BCL6, RYR1, NFKBIA, ESR1, CCND1, PI3, SPP1, PRKACA, TGFA, EGF, HLA-A, EPCAM, HLA-B, FANCG, BMP6, STAT3, CXCL12, RUNX2, CXCL10, PALB2, AR, DPP9, HGF, DSP, FAS, CEACAM3, IGFBP1, BRCA2, PECAM1, MB, CXCR2, DES, CDKN1A, AIFM1, FOXO1, FGF2, IGF1R, IGFBP5, JUP, KRT7, ARG1, DPP4, LPP, INS, LEPR, PTPRC, PIGA, GREM1, PAX2, IL1B, COX5A, MMP1, SIRT6, CSF1, F2R, EIF2AK3, CTSB, POLG2, TPM3, IL17A, BNC1, FGFR3, SERPINA7, TOP1, CDH5, KRT20, HNF1B, PLIN1, RARS1, REST, LOX, NOS3, PTPN1, BMPR1A, TNF, TREX1, SRD5A1, RECK, MLH1, MT-ATP6, IFI27, APOE, CYP21A2, KRT18, IFNA1, SOD2, HLA-C, CHI3L1, CSF2, SYP, CTCF, FOXL2, APP, IL4, LHCGR, SLC6A3, MYOD1, ESRRB, HNF1A, CD34, KRT5, GRP, NKX2-1, CYB5A, SLPI, GAPDH, ALOX5, JAK2, TRH, KLLN, EGR1, PAX6, WT1, CDKN1B, NRAS, SMAD4, H2AC18, SUFU, APOA1, ANGPT1, AXIN1, NPPB, TIMP1, SMARCE1, TP53, NCAM1, ACE, NES, HSPA4, CRH, E2F4, PTGS1, KISS1, TUBB, WNT4, CYP17A1, C3, MYD88, CTNNB1, ST14, TLR2, KRT19, CLDN7, DNAH8, NR1I2, PTK2B, NPR3, TG, PYY, SMAD2, CCR6, KNG1, EGFR, BCL2, IFNB1, ANGPT2, CDKN2B, THBD, GATA4, FIGLA, IL2, FSHR, ENG, IL1R1, GATA1, CD4, IL13, WNT7A, GNAS, MYH7, PLCG1, IL5, TWIST1, SELL, TRIP13, MUC5B, HIF1A

Column: 12906_2024_4611_MOESM4_ESM.xlsx-OMIM-Gene_symbol
Genes (152): EGFLAM, DAB2, RLN2, ERBB2, ESR2, PNLDC1, IP6K1, DPH1, PPARG, FOXM1, PSMC3IP, CRH, FIGLA, FRMD3, NR0B1, MMP2, KCNQ5, MGARP, HBA1, TP53, POTEE, RAD51C, CTNNBL1, RHOXF1, PTH, PTGS2, PTTG1, RAD51D, EGFR, PDPK1, CDKN2A, SPP1, GRIA1, HHAT, ERCC6, RRAS2, POTEH, BECN1, ETS1, FGF9, GGPS1, DYNLL1, GRK2, MAPK14, BRCA1, BAX, CYP11A1, FOXL2, GDF9, BICC1, IFT43, ERCC1, ZSWIM7, ENOX2, DICER1, DNMT1, DNMT3A, PRORP, SOD1, POF1B, ERCC2, NOBOX, LGR5, GK, SEMA3B, HSD11B2, POTEG, FAM32A, SV2C, SOX9, SV2A, ATM, FSHR, SPIDR, MSH5, PIK3CA, OPCML, HFM1, SF1, MRPS22, SLX4, CDH1, STAG3, XRCC2, SOHLH1, YAP1, BNC2, SLC35H1, AR, ADAMTSL2, FOLR1, RSPO1, ESR1, MB, BMI1, POTEA, ST3GAL4, GSK3B, AKT1, TNNT2, POTED, CUZD1, IP6K2, PRDM5, TUBB3, BNC1, BMP4, GLI1, POTEB, ZNF423, MC4R, BRCA2, SYCE1, EPHX1, HRAS, NUP107, HSF2BP, GDI1, MUC16, SERPINC1, C14orf39, OVCA2, MCM8, INS, AARS2, BOK, ALOX5, FMR1, GATA4, POT1, DIAPH2, MCM9, SCAP, SLC17A7, CTNNB1, EIF2AK1, LHCGR, CD274, BMP15, CYP17A1, IGF1R, TOPAZ1, NR5A1, NBN, SULF1, FANCM, SYN1, GPR68, PRKN, AMH, SHOX, IDH3A

Column: 12906_2024_4611_MOESM4_ESM.xlsx-DrugBank-Gene_symbol
Genes (17): SRD5A1, PGR, AR, HSD3B2, CYP3A4, CYP2C19, ABCB1, CYP1A2, HSD17B1, SHBG, HSD3B1, ALB, CYP2A6, AKR1C3, NR3C1, AKR1D1, AKR1C4

Column: 12906_2024_4611_MOESM4_ESM.xlsx-DisGeNET-Gene
Genes (41): F9, RBM12, LGR6, PTGS2, TP53INP2, FSHR, GDF9, BRD2, SOCS2, MFN2, IGF2R, PNPLA2, SLCO2A1, FES, BRCA1, IGF2, AMH, CCN2, EIF4ENIF1, IGF1, CRP, ABO, CXXC5, ARTN, FMR1, POF1B, FSTL3, GREM1, ESR1, TP53, DIAPH2, CCL2, LHCGR, NR5A1, OPRD1, SERPINF1, FDPS, FOXC1, AR, AGRP, FOXP3
